Paper: PMC10664930
Source: Rummagene, which extracts columns of genes from supplementary tables. Genes are given as human symbols even where the study used another organism, and not in the table's order.

Column: pgen.1011030.s002.xlsx-Sheet2-Gene_name
Caption: **S2 Table**  Sequences of siRNAs used to knockdown transcription factors in the SK-N-SH cell line.(XLSX)  Click here for additional data file
Genes (41): ALX4, ASCL1, BACH1, BARX1, BAZ2B, BCL11A, BNC2, EBF3, EDNRB, EMX2, FOXC1, FOXC2, FOXD1, FOXP1, FOXP2, GATA2, HOXA9, HOXB9, HOXC6, HOXC8, HOXC9, ISL1, LEF1, LHX9, MYOG, NFAT5, PEG3, PLAG1, PRRX1, PRRX2, RET, SALL1, SALL4, SIX2, SNAI1, SOX10, TBX2, TBX3, TWIST1, ZFHX4, ZNF521

Column: pgen.1011030.s003.xlsx-Sheet1-Gene
Caption: **S3 Table**  Assay IDs for Taqman qPCR probes and primers.(XLSX)  Click here for additional data file
Genes (35): ALX4, ASCL1, BACH1, BARX1, BAZ2B, BCL11A, BNC2, EBF3, EDNRB, EMX2, FOXC1, FOXC2, FOXD1, FOXP1, GATA2, HOXC6, HOXC8, HOXC9, ISL1, LEF1, LHX9, NFAT5, PEG3, PLAG1, PRRX2, RET, SALL1, SALL4, SIX2, SNAI1, SOX10, TBX2, TBX3, TWIST1, ZFHX4
